Paper: PMC9609498
Source: Rummagene, which extracts columns of genes from supplementary tables. Genes are given as human symbols even where the study used another organism, and not in the table's order.

Column: molecules-27-06974.nxml--Mixture_Symbol
Caption: Nine commercially available dyeing mixtures (D1–D9, **Table 6**)  Commercially available dyeing mixtures used in experimentsD1D2D3D4D5D6D7D8D9
Genes (6): ACKR2 CENPX DIO2 DIO3 MAB21L3 UBA7
